Source: Rummagene, which extracts columns of genes from supplementary tables. Genes are given as human symbols even where the study used another organism, and not in the table's order.

Genes (13): AAK1, CADM2, CALN1, CEPT1, CRHBP, DCTN4, IQSEC3, LRBA, MED13L, PRKCH, TCF20, TENM2, TOM1L2
Column: 13148_2024_1681_MOESM3_ESM.xlsx-Bulk-Unnamed_5

Genes (38): ALK, AMD1, ARID2, AVL9, BLTP2, BRINP3, C2CD5, CAMSAP3, CNTNAP5, CTNNA2, CUX1, DCHS2, GALNT1, H2BC18, KIF3B, LPXN, METAP1D, MGAT1, MMP20, MXI1, NDE1, NSMCE2, OSBPL10, PCDH9, PELI2, PHACTR3, RAD51B, RGL1, RGS6, RUNX1, SDC2, SLC24A2, SLC2A13, SLC5A8, SNX29, TENT5C, TGFBR3, TMEM132D
Column: 13148_2024_1681_MOESM3_ESM.xlsx-B_cells-Unnamed_5

Genes (16): BLNK, C1QTNF2, CNTN5, DAG1, ERC1, FAM135B, HPSE2, LPAR1, PANK1, PARVG, PLCB1, PLEKHA7, PPP2R5C, RAD21, TAF5L, WASHC5
Column: 13148_2024_1681_MOESM3_ESM.xlsx-Grandulocytes-Unnamed_5

Genes (38): ADD2, ANK3, ARHGAP32, BCL2L1, BLNK, CCT4, CHD5, DAG1, DGUOK, GNG12, GPR135, KIAA1549L, LUZP2, LY75, MAD1L1, MAP4K4, MBNL1, MCM2, MICAL3, MKLN1, MOB3A, PAK4, PHF14, PLEKHA7, PTPRD, RAD21, RGS6, RYR3, SH3GL1, SPAG16, STK39, USP20, VPS37A, VWA8, XIRP2, ZNF333, ZNF618, ZPBP
Column: 13148_2024_1681_MOESM3_ESM.xlsx-Monocytes-Unnamed_5

Genes (11): ADAM10, ADK, ERP29, ESD, GRAP2, HTT, NSMCE2, PARN, PCDH15, TBL1XR1, WDR55
Column: 13148_2024_1681_MOESM3_ESM.xlsx-Natural_Killer_cells-Unnamed_5

Genes (47): ABR, ANKRD11, CASP10, CCDC88C, COL28A1, CREBBP, DAB1, DEPDC5, DIAPH1, DPY19L1, GALNT13, GRID2, GRM1, HEATR4, JADE1, KCTD8, LARP4B, LOXL1, MANBA, MAP3K1, MIB1, MXI1, NRXN1, NSG2, NUP155, PKD2, PRAMEF6, RAD51B, RALYL, RAPGEF6, RBM38, RNF6, SH3PXD2A, SLC35G1, SLC6A19, SMAD3, SNX13, SOX5, SOX7, SSH1, TACR3, TBL1XR1, TMEM131L, TTC27, ZBTB35, ZC3H3, ZSWIM4
Column: 13148_2024_1681_MOESM3_ESM.xlsx-Cytotoxic_T_cells-Unnamed_5

Genes (16): DIAPH1, DPY19L1, ELFN1, ENTPD7, FAM120B, FASN, GALNT13, KIF15, MAPT, MIB1, MSTO1, NELL2, NWD2, SH3PXD2A, TLK1, ZNF525
Column: 13148_2024_1681_MOESM3_ESM.xlsx-T_Helper_cells-Unnamed_5

Genes (58): AKNAD1, ANKRD44, ATIC, C2CD2, CDH13, CDH18, CEP68, CYP2B6, DOCK5, DPP10, DPP6, EMC2, EML1, ERCC6L2, G2E3, GABRG3, GPR156, GPR158, GRIN2A, GSR, H2AZ2, HCRTR2, IFT88, IL12RB1, INTS3, KHDRBS1, LDHB, MTHFD1L, MVB12B, NAALADL2, NAIP, NBPF1, NECTIN3, NGEF, NHEJ1, NRSN1, NRXN1, NWD2, OTUD3, PACRG, PDXDC1, PPP1R3A, PRDM11, ROBO1, SCUBE1, SGCZ, SSH2, ST3GAL5, STK24, TAF3, TBC1D5, TENM3, TNS1, TRPC4AP, TTC34, ZFHX4, ZKSCAN1, ZNF518A
Column: 13148_2024_1681_MOESM4_ESM.xlsx-Bulk-Unnamed_5

Genes (13): CALU, CRNKL1, DSG2, GPATCH2, LPP, LSS, NXN, PSMG2, PTPRN2, SLC9A3, STPG2, TENM3, TSPAN8
Column: 13148_2024_1681_MOESM4_ESM.xlsx-B_cells-Unnamed_5

Genes (5): BRD4, COX4I1, NFIA, SLC8A1, TNRC18
Column: 13148_2024_1681_MOESM4_ESM.xlsx-Granulocytes-Unnamed_5

Genes (8): ACSM4, DTNB, FCHO2, FHAD1, GALNT16, HS6ST3, RREB1, TNRC18
Column: 13148_2024_1681_MOESM4_ESM.xlsx-Monocytes-Unnamed_5

Genes (14): CACNA1B, FAT3, GBE1, HECTD4, KCNJ10, NAALADL2, OSBPL10, PPM1D, RP1, SGCZ, SHPRH, TRIM36, TRPV4, TTLL7
Column: 13148_2024_1681_MOESM4_ESM.xlsx-Natural_Killer_cells-Unnamed_5

Genes (48): ACTR3, ADD2, ANK3, BIRC6, CABIN1, CDH9, CMIP, DLGAP1, DNAJB13, DYNC2H1, EPG5, EPHA6, FAT4, FMN2, FOXM1, GAK, GRM3, HECTD1, KDM4C, LCORL, LRBA, LRP1B, MAGI2, MARCHF7, MGAT5, NEGR1, NELL1, PLIN4, POLR1A, PRRX1, RASGEF1B, RASGRF1, RBFOX2, RHBDD1, SEMA6D, SERTAD1, SLC12A7, SMCHD1, SNURF, SPESP1, SUGCT, TENT5A, TTC39B, UBR3, WSCD1, WWP1, XYLT1, ZFPM2
Column: 13148_2024_1681_MOESM4_ESM.xlsx-Cytotixic_T_cells-Unnamed_5

Genes (647): ABCA13, ABCG1, ABHD17C, ACO1, ACSM3, ACSS3, ACTR3, ADAM10, ADAM22, ADAMTS12, ADAMTS17, ADAMTS19, ADARB2, ADD2, ADGB, ADGRB3, ADGRD1, ADGRE3, ADGRL1, ADGRL3, ADGRV1, ADSS2, AFG1L, AGAP3, AGBL4, AGO2, AGPAT3, AHNAK, AJAP1, ALDH1A2, ALPL, AMBRA1, ANK2, ANK3, ANKRD26, ANKRD6, ANKS1A, AP3B1, APOLD1, APP, ARB2A, AREL1, ARHGAP15, ARHGAP17, ARHGAP20, ARHGAP31, ARHGEF10L, ARID1B, ARL5A, ARPC1A, ARPP21, ASB13, ASCC1, ASTN2, ATF7IP, ATP13A1, ATP13A3, ATXN2, ATXN7L1, AUTS2, AVL9, B4GALNT2, BACE2, BANK1, BBS9, BCAN, BCAR3, BCAS1, BHLHE40, BIRC6, BLOC1S6, BMPR1A, BMPR1B, BRINP1, BRINP3, BTBD10, BTBD9, C1orf21, CA10, CAB39L, CABIN1, CABLES1, CACHD1, CACNA1C, CADPS, CALCR, CAMSAP1, CAMSAP2, CATSPERB, CBFA2T3, CBFB, CCDC171, CCDC62, CCDC77, CCDC83, CCDC91, CCL28, CCT6B, CCT8, CD96, CDC14B, CDH13, CDH23, CDH9, CDKAL1, CDYL, CECR2, CEP63, CEP85L, CERT1, CFAP46, CGGBP1, CGNL1, CHD5, CHIA, CHRM3, CHTF18, CLASP2, CLEC2D, CLIC5, CLIP2, CLNK, CLSTN2, CMIP, CMPK1, CNBD1, CNGB3, CNOT3, CNPY1, CNTN1, CNTN4, CNTN5, CNTNAP2, COL12A1, COL23A1, COL4A2, COL4A3, COMMD1, COP1, COPB1, CPNE4, CPNE9, CPSF2, CRYL1, CSMD1, CSMD3, CTCF, CTNNA3, CTNNBL1, CUL3, CYS1, DACH1, DCC, DCHS2, DCLK1, DCLK3, DCP1B, DCUN1D2, DEGS2, DENND4A, DGKB, DHX30, DKK2, DLG2, DNAH10, DNAH14, DNAH5, DNAH6, DNMBP, DOCK2, DOCK3, DOK6, DPH6, DPP10, DRAM1, DRG1, DTWD2, DYNC2H1, EFCAB8, EIF2B5, ELF1, ELF2, ELMO1, ELOVL7, EML4, ENPP1, EPB42, EPG5, EPHA3, EPHA6, EPS8, ERBB4, ERGIC1, ERO1A, ESR1, EVA1C, EXOG, FAF1, FAM169A, FARP1, FAT3, FAT4, FBN2, FBXO15, FBXW10B, FER, FGD6, FGF14, FGGY, FHIT, FHOD3, FIGN, FMN2, FNDC3A, FOXP2, FREM1, FRMD8, FRMPD2, FRY, FSD1L, FSD2, FXN, FXR1, GAB2, GABRB2, GAK, GALK2, GALNT18, GLIS3, GNA15, GOLGA8A, GPA33, GPBP1L1, GPM6A, GPR158, GPR160, GRM3, GRM5, GRM7, GTF2E1, GTF2F2, GTPBP10, GYS1, HBG2, HBS1L, HDAC5, HDAC9, HDGFL3, HECTD1, HIVEP3, HK1, HNMT, HNRNPA2B1, HNRNPD, HOXD3, HPSE, HPSE2, HS2ST1, HSD17B12, IFFO1, IGF1, IGSF9B, IL15, IL19, IMMP2L, INPP4A, INPP4B, IP6K2, ISM1, ITGA1, KAT2B, KCNAB1, KCND2, KCNMA1, KDM4C, KHDRBS3, KIAA1217, KIDINS220, KIF21A, KIF3C, KIF5B, KLF13, KLHL32, KLHL5, KLHL7, LAMA5, LCORL, LDLR, LHFPL3, LINGO3, LMTK2, LOXHD1, LOXL4, LPP, LRFN5, LRP1B, LRRC49, LRRC7, LRRC73, LRRTM4, LTBP1, LYRM4, LYST, MACROD2, MAGI2, MALRD1, MAN1A1, MAP3K1, MARCHF1, MARCHF7, MARK1, MARK3, MBP, MBTD1, MC5R, MCC, MCM3AP, MCM9, MCTP1, MDM4, MED13, MED13L, MED27, MEGF10, METTL6, MGAT4A, MGAT4C, MGAT5, MGST1, MKKS, MLLT1, MLLT3, MME, MMP17, MON2, MORC3, MORF4L1, MPHOSPH8, MPHOSPH9, MPRIP, MSANTD4, MSR1, MTFR1, MTTP, MVB12B, MYH11, MYLK4, MYO1B, MYO9A, MYO9B, MYT1L, NAA15, NAALADL2, NADSYN1, NALCN, NCAPG2, NCKAP1, NCKAP5, NCOR1, NDST4, NDUFB2, NEB, NEDD4L, NEGR1, NEK1, NEK10, NEK11, NELL1, NEMF, NEO1, NF1, NKD1, NOS1, NOX4, NPAS3, NPY2R, NR5A2, NRG1, NRP1, NRXN1, NRXN3, NTF3, NUDC, NXPH1, ONECUT2, OR5T3, OSBP2, OSTF1, PABPC1, PACC1, PARN, PCBP4, PCDH15, PCDHA1, PCF11, PCSK5, PDE10A, PDGFRL, PDIA3, PDLIM5, PDS5A, PEAK1, PEPD, PHKB, PIEZO2, PIP4K2A, PIP5K1C, PITPNC1, PIWIL4, PJA2, PKHD1, PKP2, PLCB1, PLCB4, PLCE1, PLCH1, PLCL1, PLCL2, PLEKHG7, PLGRKT, POTEI, POU1F1, POU6F1, PPM1B, PPP2R5A, PPP2R5C, PPP3CA, PPP6R3, PRKAA2, PRKCB, PRKN, PROS1, PRRX1, PRTG, PSAP, PSORS1C1, PTGFR, PTGR1, PTPRA, PTPRD, PTPRG, PTPRJ, PTPRN2, PUM1, QTMAN, RAB10, RAB11FIP4, RAB31, RAB7A, RALGAPA1, RAPGEF2, RASGEF1B, RBFOX2, RBPJ, RBPMS2, RCN1, RCN3, RERG, RFX6, RGL1, RGS6, RGS7, RHBDD1, RIF1, RIMS2, RIN2, RIN3, RMDN2, RMND1, RNF115, RNF144B, RNF146, RNF185, RNPEP, ROBO2, ROS1, RPA3, RPLP0, RPTOR, RTN1, RYR2, SAG, SAMSN1, SCAPER, SCLT1, SCMH1, SCN3A, SCN7A, SDK1, SEL1L2, SEMA3A, SEMA3C, SEMA3D, SEMA4A, SEMA6D, SENP1, SERAC1, SERTAD1, SERTAD2, SGMS1, SH3BP5, SHCBP1, SHISAL1, SHLD2, SIAH2, SLC12A7, SLC14A2, SLC16A7, SLC20A2, SLC37A3, SLC39A11, SLC49A4, SLC8B1, SLC9A9, SLCO1A2, SLCO4C1, SLIT2, SMARCA4, SMARCAL1, SMC6, SMCHD1, SMG1, SMIM11, SMOC1, SMPD3, SNRPA1, SNTG2, SNX1, SNX13, SNX9, SOCS7, SORCS2, SOX5, SP100, SPATA22, SPATA6, SPEN, SPIN1, SPSB3, SPTB, SPTBN1, SRPK2, SRRM4, SSH1, SSR1, ST6GAL1, ST6GAL2, STK39, STRN3, STX8, STXBP3, SUGCT, SV2C, SYBU, SYN3, SYNE1, SYNE2, SYT1, TANC2, TBCA, TBCE, TCEA2, TCF4, TENM2, TENT5A, TEP1, TEX10, TEX264, TFAM, TFDP1, TG, THSD4, TINAG, TLN2, TM4SF20, TMEM131, TMEM132D, TMEM254, TMTC3, TNN, TPSG1, TRANK1, TRIM5, TRPC4, TRPM3, TRPS1, TSGA10, TSHZ2, TTC39B, TTC9, TYR, TYW1B, UAP1, UBE2D3, UBE2E3, UBE2G1, UBE3A, UBR1, UBR3, UBR4, UBTD2, UFM1, UHRF2, ULK4, UNC13C, UNC5D, UNC93A, UROC1, USP15, USP25, VAV3, VPS41, VSIG10, VSNL1, VWA3B, WASHC4, WDR1, WDR11, WHRN, WNT5B, WNT9A, WSCD1, WWOX, WWP1, XTBD1, XYLT1, YWHAE, ZBBX, ZC3H7B, ZCCHC4, ZDHHC21, ZEB2, ZFPM2, ZMIZ1, ZNF219, ZNF385D, ZNF407, ZNF43, ZNF441, ZNF451, ZNF638, ZNF639, ZNF7, ZNG1A, ZNG1F, ZSCAN5A, ZYG11A
Column: 13148_2024_1681_MOESM4_ESM.xlsx-T_Helper_cells-Unnamed_5

Genes (11): ARMC7, ATP8B1, FBXL2, MOB3B, RAP1A, RETREG3, STX7, WNT2, XKR4, YJU2, ZNF208
Column: 13148_2024_1681_MOESM5_ESM.xlsx-Bulk-Unnamed_5

Genes (19): ALCAM, ASGR1, CC2D1A, CNNM2, ENPP2, LRP10, MRAS, NRG3, NTRK2, PAXIP1, PLCL1, PRR5, PTGFR, RBFOX1, RNGTT, SLC6A12, SMARCB1, USP34, VWA3B
Column: 13148_2024_1681_MOESM5_ESM.xlsx-B_cells-Unnamed_5

Genes (7): GPC6, PIGU, PTPRD, PTPRM, RPP38, SIPA1L1, ZNF782
Column: 13148_2024_1681_MOESM5_ESM.xlsx-Granulocytes-Unnamed_5

Genes (7): EPHB1, GCNT1, L3MBTL4, PAN3, PHF14, RNF168, TLCD3B
Column: 13148_2024_1681_MOESM5_ESM.xlsx-Monocytes-Unnamed_5

Genes (8): CDC25C, CRYZ, CYFIP2, LCP1, PARD3, POM121C, PTPRT, UNC5D
Column: 13148_2024_1681_MOESM5_ESM.xlsx-Natural_Killer_cells-Unnamed_5

Genes (6): ABCC1, C22orf15, CNTNAP2, HAO1, PPP2R5B, UNK
Column: 13148_2024_1681_MOESM5_ESM.xlsx-T_Helper_cells-Unnamed_5

Genes (37): ABCA13, ADGRB3, ASAH1, ASRGL1, BPTF, CACNA1B, CCDC42, CDCP1, CNTRL, CUL5, DLGAP1, ERC2, FARS2, FNDC3A, GALNT2, GLIS1, GOSR2, INVS, ITGB6, ITPRIP, KHDRBS2, MAN1A2, NCK2, NDUFS6, NR3C2, PPIP5K2, RASSF3, SH3PXD2A, SLC38A4, SYNE2, TDRD3, TECR, TRABD2B, TRERF1, TRPM3, VASH2, ZFP3
Column: 13148_2024_1681_MOESM6_ESM.xlsx-Bulk-Unnamed_5

Genes (18): ATG7, CPSF1, FANCD2, FBXL7, FRYL, GEMIN6, KCNG2, LONRF2, MAGI1, PCDHA1, PDE10A, PTPRA, RAMP3, RBFOX1, STX4, USP42, UST, VGLL4
Column: 13148_2024_1681_MOESM6_ESM.xlsx-B_cells-Unnamed_5

Genes (23): ARB2A, ARHGAP24, ATP9A, CADM2, CDC42BPB, CDH8, DDX17, DENND2A, EIF2AK3, ELANE, ERBB4, FYB1, GRIP1, IRF2BPL, MTCH1, PCSK5, PPFIA2, ST18, STK39, STRADA, THSD4, TP53I11, ZEB1
Column: 13148_2024_1681_MOESM6_ESM.xlsx-Granulocytes-Unnamed_5

Genes (13): CAMSAP2, EIF2AK3, ELANE, ERBB4, HOXB3, NKAIN2, PCSK5, PDE2A, PREP, RPTOR, RUNX1, TP53I11, ZFAND3
Column: 13148_2024_1681_MOESM6_ESM.xlsx-Monocytes-Unnamed_5

Genes (11): ALDH18A1, BAG6, DLGAP2, IPMK, LRRC49, PPP2R3A, PTPRN2, SLC37A3, SLC6A19, ZNF28, ZNF502
Column: 13148_2024_1681_MOESM6_ESM.xlsx-Natural_Killer_cells-Unnamed_5

Genes (17): ACKR2, CALN1, COL11A1, DOHH, F11R, GPC5, GPC6, JAZF1, KCNQ5, L3MBTL4, NRXN3, PTN, SLC9A3, SVOP, TMC5, ZNF385D, ZNF862
Column: 13148_2024_1681_MOESM6_ESM.xlsx-Cytotoxic_T_cells-Unnamed_5

Genes (16): ACOT7, ADAMTS12, ADGRB2, CIT, COL5A1, FHIT, HNF1A, JPH3, MOB3B, MYT1L, PHF20, PRKN, RILPL2, SLC16A3, XYLT2, ZNF205
Column: 13148_2024_1681_MOESM6_ESM.xlsx-T_Helper_cells-Unnamed_5

Paper: PMC11112760
